Paper: PMC7831171
Gene lists read by software from the paper's tables and supplementary files (Rummagene). Names were converted to human gene symbols, whatever the organism studied; row order is not kept.

Column: 40246_2021_303_MOESM3_ESM.xlsx-Supplementary_Table_3-Supplementary_Table_3_A_list_of_significant_differentially_expressed_RNAs
Caption: of refractory NP after SCI, and 13 were control samples without NP after SCI (**Supplementary Table 1**)  Additional file 3:. Supplementary Table 1.Patient sample details. Supplementary Table 2. The normalized expression values. Supplementary Table 3. A list of significant differentially expressed RNAs. Supplementary Table 4. The distribution of significant differentially expressed RNAs in each module. Supplementary Table 5. A co-expression network of lncRNA-mRNA was constructed by retaining a ligation pair with a PCC above 0.4. Supplementary Table 6. In the CTD database, ‘neuropathic pain’ was used as a keyword to search for the KEGG pathway directly related to neuropathic pain. A total of 84 KEGG pathways as listed
Genes (307): SOX21, SOX17, DNAAF11, GRIK3, TRIM37, EPB41L5, TAS2R1, MYBPC2, HSPB9, PPHLN1, DDX52, ANKFY1, DCLRE1A, PLEKHG4, TFE3, ERLN, OR11H4, LY9, F2RL1, ST14, SLC25A2, GATAD2B, ZNF180, FOXP2, BLZF1, TKTL1, TRIM77, SMPD3, CDCA8, HTRA1, EAF1, TTBK2, ZCCHC2, PTGR1, GAPVD1, NCF1, CLC, FAF2, EMSY, LRRC19, AKAP10, MAPK6, OXTR, CFHR1, FAM111A, ZFAND6, AP5B1, SNRNP70, ROM1, DUSP19, MBD5, CORO1C, POU2F2, ZNF3, SLC6A3, ETV2, GPR82, IL7, CENPN, PLAA, VNN1, TUBB2A, CRYGC, SLC25A20, NYNRIN, AKNAD1, PATE1, DPY19L3, PCDH8, OR52J3, SMAD5, LAMA4, BTG3, RABL3, CAMTA1, DPCD, NRSN1, BMP6, COMMD9, DNAJB6, LSM11, E2F1, ACBD5, NRROS, APOC2, NXPE1, CPT1A, TNFRSF25, KLHL12, KMT2A, SPTAN1, LEUTX, TGFBRAP1, IPO11, GOLGA4, TNKS2, NUDT4B, KIFC3, DACH1, TIGD1, CLIC5, TM4SF1, BBOF1, XRRA1, CEP350, PLEK, ALDH6A1, TSPAN32, VMO1, TRIM41, PXN, CAMK2G, ZNF14, FRMD3, SRRM1, SAMD9L, TUBB, RCHY1, TRIM36, RWDD2A, CCL4L2, IL7R, SORBS2, EPYC, ANGPT1, MS4A8, IRX3, MRRF, ANKRD44, FAM217B, CTNNA1, SRRT, GPAM, TMC8, AQP4, PES1, MITF, CCAR2, ARHGEF12, ZFP2, PARD6G, PAM, SGMS2, SMIM5, MDGA2, SMAD2, LNP1, DAP, TENT5C, PMAIP1, SLC4A8, GZF1, CA6, CSNK1G2, KLHL3, MEIS2, TESPA1, OMG, PTPN13, VSIG10, ZNF628, IZUMO1R, SPOCD1, USP21, BMP15, CDK5RAP2, SPAG8, KIF15, NUP62CL, TBP, CRYZ, C6, FBXL13, CLPTM1, ZNRF3, ZDHHC13, LCLAT1, RIN3, HAVCR2, AQP10, EDN3, ALKBH8, CLK1, SUCLG2, NEDD4, NFILZ, GATA6, BRD4, EIF5B, GPATCH2, ZNF880, C17orf107, ABCC3, MYBBP1A, HACD3, ARHGAP33, GSR, ATP6V1A, CDK20, TMEM121B, CERK, KDM7A, BLTP1, PRPF8, LUM, FABP4, HSPB7, BORA, IDH1, METRNL, GAGE12C, C16orf82, ZNF225, RPAP1, ATF7IP, COL4A2, ANOS1, TGM4, NAV3, ZNF324, BPIFB6, ZNF134, CHD3, CDC25B, DIO1, OLIG2, C5orf22, ISCA1, EFHB, B4GALNT1, RASA2, CD163, SEC63, R3HDM4, RORC, ZNF529, CEBPE, SERTAD1, MAGEA10, HBEGF, CTTNBP2NL, H2AC6, PHACTR4, ADARB2, C5orf63, LCE4A, ABHD18, MUC2, ZNF474, C3AR1, NPDC1, POLR2D, SPAG9, LZTS1, GPM6A, PWP1, CTPS2, SIAH2, HOOK1, RTL4, ZNF644, TGOLN2, PRSS33, TNPO3, UFL1, ZNFX1, ZNF333, CCDC80, RIF1, GLT6D1, MED12, PRKAR2B, DDX39B, CTRL, RLN3, TCF7, KIRREL2, DUSP4, NTMT2, TOMM20, OTUD3, NBEAL2, ASH1L, RIC3, SOBP, NLRP1, KLHL35, TUBB6, CRMP1, ZNF93, SI, TNFAIP2, ADNP2, MINDY2, LRRN3, CPLX3, ACBD3, MAX, IL5RA, ITGA1, DDX24, EFCAB7, EDEM1, ADORA2B, RGS13, CCRL2, ANP32D

Column: 40246_2021_303_MOESM3_ESM.xlsx-Supplementary_Table_4-Supplementary_Table_4_The_distribution_of_significant_differentially_expressed_RNAs_in_each_module
Genes (307): LEUTX, CA6, CD163, CLK1, ANKFY1, DCLRE1A, TGOLN2, OMG, ADORA2B, PTPN13, ANOS1, EIF5B, FBXL13, TMEM121B, GATA6, SMPD3, ZNF93, HACD3, DDX52, LY9, BLZF1, BBOF1, H2AC6, C6, IZUMO1R, LRRC19, ANKRD44, EPYC, ZNF474, BRD4, SLC6A3, HSPB9, HAVCR2, CDK5RAP2, RORC, KIFC3, LSM11, NCF1, METRNL, SERTAD1, ERLN, ZNFX1, SPTAN1, SORBS2, ATF7IP, NTMT2, CCRL2, TKTL1, POLR2D, TOMM20, FAM111A, TMC8, MED12, DACH1, NLRP1, ZNF134, SPAG9, AQP4, SMAD2, SPOCD1, PLAA, FAM217B, RTL4, ZNF225, COMMD9, ZNF529, LZTS1, TESPA1, CTNNA1, MUC2, PLEK, KLHL35, ANGPT1, FRMD3, ZNF644, PHACTR4, MAPK6, PCDH8, MEIS2, E2F1, SLC25A2, IL7, SLC4A8, TRIM41, EDN3, SLC25A20, DNAJB6, DUSP4, CHD3, CRMP1, TNKS2, NPDC1, SMIM5, OR52J3, MINDY2, TUBB2A, LRRN3, HOOK1, C5orf22, ST14, IL7R, OR11H4, TNPO3, MRRF, TAS2R1, RIF1, AP5B1, SIAH2, GAPVD1, TIGD1, GPR82, ETV2, NRSN1, IRX3, ZDHHC13, ROM1, DUSP19, GAGE12C, CDC25B, GPAM, ADARB2, MS4A8, FAF2, PMAIP1, CENPN, KDM7A, ID1, DDX24, ZNF180, CAMTA1, CLPTM1, BLTP1, HBEGF, PRKAR2B, SPAG8, UFL1, TGM4, PPHLN1, TRIM36, POU2F2, BMP6, TNFAIP2, PTGR1, ZFAND6, AQP10, PAM, IPO11, LNP1, APOC2, ZFP2, NRROS, OXTR, ARHGEF12, RIN3, SNRNP70, CEBPE, SOX17, PES1, PARD6G, ARHGAP33, F2RL1, GZF1, FABP4, DPCD, ALKBH8, SI, CTTNBP2NL, C5orf63, CERK, GATAD2B, TGFBRAP1, USP21, KLHL12, DIO1, SEC63, GPM6A, RASA2, C17orf107, CSNK1G2, DPY19L3, CRYZ, TUBB, LUM, PXN, LCLAT1, CEP350, C16orf82, NUDT4B, PRSS33, TENT5C, NYNRIN, RGS13, RABL3, FOXP2, TSPAN32, CDCA8, KMT2A, NUP62CL, KLHL3, IL5RA, OLIG2, GLT6D1, MYBBP1A, NBEAL2, RPAP1, TCF7, ALDH6A1, SUCLG2, C3AR1, NEDD4, AKAP10, ABCC3, ZNF628, DAP, SMAD5, ABHD18, PATE1, MYBPC2, ACBD5, CORO1C, IDH1, CDK20, NAV3, VSIG10, BMP15, RWDD2A, ZNF333, MAX, TNFRSF25, MDGA2, OTUD3, CPLX3, ZNF324, GSR, HSPB7, ASH1L, COL4A2, ZNRF3, RIC3, ZNF14, TBP, DNAAF11, HTRA1, DDX39B, GOLGA4, ZNF880, EDEM1, ATP6V1A, TRIM77, ACBD3, PWP1, ZCCHC2, EPB41L5, ITGA1, SRRM1, BTG3, TFE3, TUBB6, LAMA4, BPIFB6, SAMD9L, B4GALNT1, CPT1A, MITF, SOX21, CLIC5, CTPS2, LCE4A, ZNF3, ANP32D, VNN1, SOBP, CCAR2, EFCAB7, EMSY, MAGEA10, R3HDM4, PLEKHG4, ISCA1, CLC, EAF1, SGMS2, NFILZ, EFHB, GPATCH2, CAMK2G, VMO1, NXPE1, KIF15, CCDC80, CTRL, ADNP2, CRYGC, MBD5, BORA, CCL4L2, RCHY1, TRIM37, GRIK3, XRRA1, TM4SF1, PRPF8, KIRREL2, CFHR1, RLN3, AKNAD1, TTBK2

Column: 40246_2021_303_MOESM3_ESM.xlsx-Supplementary_Table_5-Unnamed_1
Genes (61): KLHL35, MAX, SRRM1, KLHL12, ERLN, AQP10, CLK1, MITF, PRKAR2B, CDK5RAP2, CD163, ARHGAP33, E2F1, SMIM5, SUCLG2, C5orf22, COMMD9, KIFC3, KIRREL2, OXTR, DAP, TNKS2, ADORA2B, C6, HBEGF, ARHGEF12, AKNAD1, PTGR1, CORO1C, ETV2, FRMD3, TRIM77, MRRF, B4GALNT1, HAVCR2, TM4SF1, MAGEA10, GRIK3, BBOF1, ROM1, IDH1, PATE1, DPY19L3, BMP6, TOMM20, MAPK6, HTRA1, GZF1, NTMT2, SPOCD1, CPT1A, ST14, DPCD, ABCC3, TUBB6, VNN1, PARD6G, CTNNA1, KDM7A, DNAJB6, H2AC6
